Paper: PMC10920828
Source: Rummagene, which extracts columns of genes from supplementary tables. Genes are given as human symbols even where the study used another organism, and not in the table's order.

Column: 42003_2024_5969_MOESM2_ESM.pdf-2-Gene
Genes (6): RALY, LARP1, TSLIG3A, KHDRBS1, TSLIG3B, RBM14

Column: 42003_2024_5969_MOESM4_ESM.xlsx-WT_spectalcounting-combine-Unnamed_2; 42003_2024_5969_MOESM4_ESM.xlsx-RAW_spectalcounting-combine_2-Unnamed_2
Genes (998): THEM6, PCM1, XPO5, HECTD1, NPM1, DCD, PSMA2, CALML3, NDFIP1, ACTB, MAGED1, PPM1L, RBM8A, PRKAR2A, HNRNPM, BAG6, CHLSN, SFXN1, NPLOC4, RPL18A, CCT3, MT-CO2, PHB2, AMOT, CAPN7, EXOC3, SRSF4, SRP14, ITPRID2, SFN, SPTBN5, PRRC2C, ATAD3A, RPL31, NUP133, BCLAF1, AZGP1, HEATR3, TPM1, PDIA4, HAX1, DSG1, TMED10, TTLL11, PSMD11, G3BP2, FMR1, KRTAP11-1, RPL26, SEC63, SNRPD3, ITPR3, NUP54, CSNK2A3, TOM1, MRPS34, CASC3, COLGALT1, DERA, SCRIB, ERLIN1, SDHC, ARPC1A, NUP210, CDK5RAP2, PSMB6, SNRPC, MATR3, GGCT, HAT1, PGRMC1, IPO5, TMEM201, NCDN, RPS17, UPF1, RPS14, FXR2, PPP1CC, XYLT2, LMNA, GNAI1, EEF1G, SNRNP40, MLF2, LUZP1, RPLP0, LGALS3, MTCH2, ESYT2, LMNB1, TMUB1, FKBP8, CDK1, PSMD4, CAT, VIRMA, IPO9, CHTOP, RPL18, NDUFS1, MAGOHB, RPN1, TRIM21, ATXN2, LRRFIP2, TUBB, ZC3H7A, DNAJB6, HNRNPD, SLC1A5, HNRNPDL, HARS2, PIP, SMN1, TFCP2, DDX5, CLTCL1, ALYREF, SLC25A10, SLC25A11, SLC16A1, GEMIN4, RPL28, STT3A, PARP1, HNRNPU, CEP290, FAR1, PLOD3, VDAC3, CTSD, RPN2, ZC3H13, RPS8, DDX20, COPA, SRRT, DCP1A, CEP170, SPTAN1, PELP1, PRKRA, FASN, RPL12, UCHL5, HP, FKBP15, PHGDH, FN1, HNRNPA2B1, RPL34, CCDC47, NAP1L4, TBK1, SRSF9, TUBG2, HNRNPA0, CTSB, PUF60, SLC25A3, NUFIP2, HARS1, TSLIG3A, FLII, FAM184B, VAPB, COPE, PPIL1, INA, HLA-C, NCCRP1, DHX9, LIN7C, GAPDH, LEMD2, MOB3A, HNRNPH2, EFHD1, DNAJB12, THOC2, BRCC3, HSPA1B, NUP160, S100A7A, RNF5, FDPS, PSMB3, SPECC1L, PALS1, SRSF1, UNC45A, EXOC8, HSPA9, CSDE1, ATP5F1C, RPS6, RPS4X, EEF2, ATP6V0D1, BLMH, SNRPF, LARP4, SLC3A2, EDC3, NEFL, AZI2, LRRC15, XRCC6, LSM12, TPR, NOLC1, AGK, RASD1, ACTRT1, GLIPR2, YTHDF2, ILF3, SNRPB, GNB1, ATP1A1, ARL6IP4, GEMIN6, ALDH3A2, SLC25A13, ZMAT5, RPL35A, GANAB, U2AF2, PSMA3, MYL12B, PRRC2A, CDC50A, TMCO1, CEP350, UFD1, TMEM43, IMMT, BOK, WNT4, THOC1, GCN1, MPDZ, UPP2, KRTAP3-2, CKAP4, EXOC6, EFTUD2, QKI, ZW10, PDE4DIP, PABPN1, S100A7, HNRNPC, SRSF2, COIL, TELO2, THRAP3, RGPD3, NCAPH, PPM1G, PSMD13, CGAS, DSC1, ANXA2, CAD, EBP, H2AC14, KPRP, NUCLEOLIN, NUP205, RCC2, RBMX, XRCC5, SPAG9, H4C1, TET2, NOM1, SYNGAP1, PRPF38B, PGAM1, DSP, KIFC1, SAP18, SLIRP, SEC62, DLAT, RTN3, ENO1, DCDC1, RPL15, ATAD3B, PTBP1, RPS12, RPS5, YBX3, PSMD6, PSMA1, TMED9, RBBP4, LDHA, SF3B2, DSG2, KRTAP4-4, UQCRQ, XRN1, RUVBL1, ARGLU1, VILL, GSTP1, SYNCRIP, CAND1, SNRNP48, ACTG1, DBN1, HNRNPH1, RAE1, RPS20, MYO6, ECPAS, SEC61B, H2AC20, RPS27, RNF185, RPL13A, LRRC59, MDH2, ARPC2, SF3B4, GOLGA5, DARS1, CAPZA1, SCD, PSMC4, LIG3, SLC25A6, ARPC4, MMGT1, HADHA, APOE, KBTBD6, BRAT1, SEC61A1, C8orf33, HSPA8, UBAC2, TPD52L2, MAZ, GEMIN7, PSMB7, CSTA, CLTC, SFPQ, EFHD2, STAG2, NDUFB10, PRC1, HSD17B12, RPS9, CENPF, RPL27, PDS5A, YWHAG, RPS11, SCFD1, DNAAF5, YWHAQ, PSMD7, PIBF1, PSMA7, RPL4, EPPK1, TGM1, NCBP2, RPL36, PCBP2, SNRPD1, DNAJB5, PPP1CB, RPA2, DDB1, HNRNPA1, NUMA1, ELAVL1, CSNK2A1, S100A8, PDE3B, RPS25, PRPF19, AMFR, TMPO, CYP51A1, FANCD2, SAAL1, TGM3, BRD3, RPL27A, SRRM2, IRS4, ALOX12B, RPS23, RPLP2, PSMB5, MYL12A, AUP1, TAX1BP3, GOLGB1, EWSR1, STING1, KPLCE, HIGD2A, RPS15A, U2AF1, TNPO3, RPL29, DNAJA1, TRA2A, RPS24, RAN, HLTF, DDX41, RPL23, RBBP7, RARS1, SAMM50, SURF4, SERPINB3, H3-5, H3C15, KIF7, GRN, AHNAK, KATNAL2, PPP2R1A, IARS1, SUMO1, SF3A3, PSMB4, HSP90AA1, PREB, DDX1, NKAP, POLDIP3, EPRS1, PGAM5, ACTA1, STAU1, COPS3, CHCHD3, RPL6, PGRMC2, WRNIP1, RPL9, WDR6, RPL13, NUP43, EXOC7, CPA4, DUSP2, EIF5A2, SERPINB12, IGLL5, TFAM, SPTBN1, CASP14, UQCRC2, ATP6V1A, GLG1, TAX1BP1, DNAJC7, CDKAL1, HNRNPF, ARPC1B, XPO1, TM9SF3, BZW2, PSMB1, NPM3, MYL6, DOCK7, CTNNA1, H2BC13, RPS27A, NDUFS3, SDCBP, DSG4, TNPO1, SRPK1, SNRPE, DUSP14, RPL36AL, LMAN1, RD3, ARG1, DYNLL2, RPS16, SRSF11, VAC14, PSMD12, RMDN3, KIAA2013, CSE1L, PSMC5, RPSA, PCNT, RANGAP1, RUVBL2, RBM15, RAI14, EBNA1BP2, DYNC1I2, CCT2, BAG2, SLC25A5, TARDBP, RPL30, JUP, RPL21, ELOC, ZC3H7B, S100A14, YWHAE, PABPC4, HDAC2, HSP90AB1, USP5, EEPD1, WDR18, ATP5F1A, INTS3, GM2A, CSNK2B, RTCB, RPA1, RPL3, NUP62, MYO1D, UTS2, COL1A1, ITPR2, TMOD3, TUFM, RNF170, SEC14L5, PEX19, HSD17B10, CNOT1, TMED1, NCAPD2, SLC25A1, MAPRE1, PRSS3, MAGT1, VIM, SSBP1, PSMC1, HSPB1, SEC13, PAPOLA, BAG4, TRIM32, KHSRP, RPL7A, LMO7, SRSF7, SBSN, YWHAZ, ATP5F1B, S100A16, PABPC1, CYC1, UQCRH, MYO5A, TUBB2B, PSMD3, NUP50, CAPZB, CDSN, PPP1CA, PSMC3, HNRNPR, DNAJB1, RANBP2, CBLL1, EMC2, CD59, HNRNPA3, BAG5, UBL4A, SUPT16H, MAGOH, KARS1, FASTKD4, NAP1L1, H2BC26, H1-3, DHX30, ARFGAP1, ILF2, THOC7, MYH9, ATP6AP1, PML, MYO1C, IMPDH2, EMD, LTV1, MTX2, YIPF5, ACTR3, PPP3R2, ASPRV1, MYO1B, DCAF7, VAPA, IPO4, CALML6, DSC3, KRT6B, SAFB, TP53BP1, SMC2, SF3B3, ZMYM4, SPRR2A, OSTC, COG3, POF1B, VDAC2, EEF1A1, AAAS, RPLP1, XPOT, EIF4A1, RPS10, ARPC5L, CSNK1D, UBTF, RPL32, RPL7, PNN, EVPL, PTPN13, RNPC3, RBM25, RBM39, IGF2BP1, TUBA1A, TP53, ATXN2L, PLEC, EXOC6B, FUBP3, HSPH1, COG6, TMEM109, ACTR2, IPO8, RPS19, SHROOM3, SCD5, RPL8, HUWE1, RIF1, NME1, TRIM27, TOLLIP, FAU, CEP162, SLC27A4, EMC1, STIP1, ABCD3, CLINT1, YBX1, HBB, SPICE1, KRTAP3-3, EIF4A3, PRPF40A, ADAR, STUB1, FLOT2, COXFA4, CNFN, ARL1, AKAP9, USP10, BRD2, HSPBP1, PSMB2, CANX, OBI1, LGALS7, GSDMA, LARP1, FLNA, CNIH4, MYH14, NEFM, SSRP1, SNRNP200, TEX10, DDX6, CALML5, TCP1, TRA2B, RPS2, DLG2, FARSA, RPL23A, RTRAF, LTF, YTHDC1, RPS18, EIF4ENIF1, SERPINB5, SPTLC1, MYL6B, TPM4, ENAH, TIMM50, SRSF5, ARMC6, SIGMAR1, A2ML1, ADD1, HLA-B, LRPPRC, SDF4, COG5, THOC5, SNRPD2, MIB1, NAF1, NME2, ERH, CIP2A, PKP1, MON2, NCLN, PSMA6, HSPA1L, DDX17, TPM3, CLPB, VDAC1, ARPC5, MYH10, S100A9, RPS3A, XPO4, TMEM115, TACC1, RPL10, NUDT21, RPS29, DEFB4A, KPNA3, RPS15, CEP43, EEF1E1, PRPF8, TYMP, TRAFD1, SNU13, GJA1, H1-4, ZNF207, TUBB4B, SSH2, TPI1, GBF1, CEP131, COG2, STRAP, ECM1, PDCD7, SEC16A, DAP3, FYN, UBE2I, DNAJB4, MMS19, DCHS2, DNAJC16, ZNF326, FANCI, C1QBP, YWHAB, BAG3, RPL10A, PSMC6, SMC4, KRTAP13-1, LUC7L2, HIGD1A, MDN1, CFL1, LYZ, ATP2A2, CTTN, VCP, SERBP1, PCNA, ERLIN2, CCDC138, GEMIN2, NUP153, SDHA, NUP98, DDOST, GEMIN8, SPRR1B, PEX5L, DPM3, CBX3, H1-2, RB1CC1, PPFIBP1, DDX21, ANKRD13A, IPO7, TTN, DDX3X, HNRNPAB, ARF4, GNAI3, PRPS1, RPL37A, MOV10, PSMD14, HNRNPK, KHDRBS1, PRDX2, BUB3, PHB1, ARPC3, SMU1, DCTPP1, ARMCX3, SPTLC2, CKMT1A, PSMD8, RPL35, HSPA6, FXR1, SF1, ARHGAP26, BZW1, TMEM33, SCAMP3, EXOC5, CHMP4B, DYNLL1, IGF2BP3, TUBA1B, DNAJA3, XRCC1, TXN, RBBP6, RBBP8, OSBPL8, BCAS2, BANF1, SUB1, TWF1, CAPZA2, TUSC2, GET4, SF3A1, RPL17, FUS, HSPD1, ALDOA, CAPRIN1, ATP6V0A1, RPL38, NUP107, KBTBD11, MSI2, NCAPD3, ACTN4, PRKDC, CKB, G3BP1, ENO3, PRDX4, ACIN1, SMC1B, RPS13, PSMD1, ZC3H11A, PPP6R3, BYSL, GTF2I, LBR, ADRM1, NDFIP2, TECR, RSRC2, RPS3, FBL, NUP93, VPS13D, NUP155, HACD3, SNRPA1, TUBA1C, MLEC, IDE, GJA3, FAF2, TSLIG3B, CCT4, EIF4E, HSPA5, PPP2R1B, RGPD1, RCN2, NUP188, IPO11, RPL24, KPNA2, PSMC2, PSMD2, RBM14, SF3A2, KCTD15, TUBB8, TCOF1, FTSJ1, ARF3, LAMTOR1, MYO1E, BAIAP2L1, DHCR7, C1orf35, SNAP23, GEMIN5, FABP5, CORO1C, RALY, RPS27L, SEC61G, CTNNA2, SRSF3, SRPRB, WTAP, PPIAL4A, EDC4, RNPS1, GOLM1, TOMM22, TUBGCP2, SQSTM1, NUP85, PSMA5, PRDX6, SRSF6, SRSF10, RPS26, KIF21B, P2RY10, NDUFA13, KPNB1, LUC7L3, ZC3H14, ATP5MK, PPFIA1, RPL11, LIMA1, PSMA4, RPL5, NASP, RPL22, PKM, RAB6A, DICER1, RPS7, HNRNPL, RPL14, HADHB, SNRNP70, RPL19, CEPT1, DHX15, H1-10, CUX1, MPRIP, TOMM40, SF3B1, PPP1R12A, MYL1, PRDX1, DNAJA2, SNW1, NONO
